Paper: PMC9540660
Source: Rummagene, which extracts columns of genes from supplementary tables. Genes are given as human symbols even where the study used another organism, and not in the table's order.

Column: CEA-52-929-s001.xlsx-Suppl_Table_1-Unnamed_7
Caption: subjects exhibit 99 down‐regulated genes, mainly involving genes of the innate immune branch (Table **S1**)  Table S1  Click here for additional data file
Genes (97): IL24, CCL20, TNFAIP6, KRTAP5-11, SOD2, IL1B, IFNG, DRAM1, CCL3L3, LILRA6, SERPINB2, IDO1, LILRA2, SLC7A7, NEU4, CREG1, TXN, IER3, IL1RN, NAMPT, SPINK1, CDC42EP2, TIMP1, IRAK3, CCL2, GZMB, GSDME, FNIP2, LHFPL2, CCL4L2, GJB2, LRRC25, CXCL2, VNN1, CCL7, ARHGEF10L, LILRA4, G0S2, IGSF6, MET, ITGB8, HCAR3, CCL3, TNFRSF21, IL1A, IL10, IL36G, GPR84, INHBA, PPP1R17, ADGRE2, CALHM6, JAKMIP3, CD14, FCGR2C, MAFB, RGL1, CSF3, AQP9, IL19, EREG, C11orf96, ADM, PLEK, CXCL1, CD274, OGFRL1, COXFA4L3, IL6, LILRA3, TNF, SLC7A11, CXCL8, C5AR1, CFB, CXCL3, TNIP3, MAB21L2, ADA, PTGS2, GK3, F3, P2RX7, PTX3, CD93, IL12B, NIBAN2, PLAUR, HDC, FCGR2A, RIN2, IRAK2, TLR2, SLCO4A1, PLA2G4A, PLA2G7, LILRB2

Column: CEA-52-929-s001.xlsx-Suppl_Table_2-Unnamed_7
Caption: subjects exhibit 99 down‐regulated genes, mainly involving genes of the innate immune branch (Table **S1**)  Table S1  Click here for additional data file
Genes (188): LHFPL2, OGFRL1, FOXD4L5, MT1M, FNIP2, TNFAIP6, PTGR2, CCL1, EPSTI1, SULT6B1, PTX3, SMPDL3A, IRAK3, IL2RA, ABCA9, LAMP3, NEURL3, CXCL3, STK16, LAMB3, PARP14, DDX60L, GGT5, CFB, CCL3L3, THBD, PIR, IFI27, IL10, CFAP74, ANPEP, OR6Y1, TNFAIP2, NECTIN2, PLSCR1, MARCO, CCL4L2, AHRR, MT2A, LRRC9, LILRA2, IL1B, CSF3, KYNU, CD163, LILRB2, MT1E, SDF2L1, RNF144B, IDO2, ITGB8, RIN2, LOC101927345, LILRB1, COXFA4L3, LAD1, KRTAP5-11, MMP19, PLA2G7, TLR2, C11orf96, G0S2, ISG15, IDO1, INHBA, AQP9, CXCL9, NAMPT, IGLON5, UGT2B7, SLC7A11, CEBPB, EPB41L3, ZC3H12C, TCF23, RHOU, IL24, NCF2, CREG1, PTGS2, IL27, DRAM1, ABCA1, UGT2B10, GSDME, CARD16, CCL3, IL12B, SLCO4A1, XAF1, CDC42EP2, CCL20, THBS1, PLAT, IL4I1, CD274, MT1HL1, TXN, MFSD2A, F3, TNFRSF8, PLAUR, PRF1, ST18, FPR1, IFI44, MRTFB, LY6G5C, MARCKS, CYP1B1, ADA, GK3, IL1RN, SLC25A37, ADGRE2, NALF1, SLC39A8, CASP1, FCGR2A, NIBAN2, CCL2, CXCL1, GPR84, IL19, KCNJ2, SOD2, CACHD1, MMP28, PLA2G4A, TNFRSF21, EREG, LILRA6, DNAH12, CSF2, UXT, FCGR2C, RBFOX1, USP18, TIMP1, RGL1, MET, SLC9A4, FES, CSTA, TMCC2, BAALC, CD38, PCDH11X, LGI4, WIPF3, CSTB, IFI6, CDH18, TLR4, TSHB, GZMB, LILRB3, CD93, TFPI2, JAKMIP3, TAF1L, HCAR3, GJB2, TNIP3, PID1, IER3, CCL19, IFNG, CXCL8, PMP22, IL36G, ARHGEF10L, GNG13, OR51V1, LRRC25, EMILIN2, ADIRF, IFI44L, MT1B, GBP3, SLC7A7, PEG3, ADM, TNFSF10, DOCK4, CES1, RPL32, SAMD9L
